Source: Rummagene, which extracts columns of genes from supplementary tables. Genes are given as human symbols even where the study used another organism, and not in the table's order.

Genes (30): PIK3CA, H2BC5, CCND1, RPL22, GIGYF2, CHD4, ATR, SPOP, CSDE1, ARID5B, PIK3R1, ZFHX3, KRAS, BCOR, SOX17, NKAP, ARID1A, MECOM, FBXW7, PPP2R1A, LIMCH1, TNFAIP6, SGK1, TP53, PTEN, METTL14, CTNNB1, FGFR2, CTCF, RBMX
Column: v1.xml-Table_1-Genesymbol

Genes (44): FAT3, RPL22, USP9X, CDH19, ZFHX3, ARID5B, GIGYF2, TAF1, PIK3R1, POLE, PTEN, NFE2L2, CTCF, MECOM, PPP2R1A, HOXA7, FBXW7, CHD4, SIN3A, PNN, RBMX, LIMCH1, CTNNB1, ARID1A, AMY2B, SLC9C2, BCOR, INPP4A, COL11A1, USH2A, TNFAIP6, CCND1, MKI67, TP53, CSDE1, SGK1, FAM135B, ZNF770, HPD, KRAS, SPTA1, ATR, METTL14, ESR1
Column: v1.xml-Table_2-GeneSymbol

Paper: PMC4128551
